Paper: PMC3919606
Source: Rummagene, which extracts columns of genes from supplementary tables. Genes are given as human symbols even where the study used another organism, and not in the table's order.

Column: supp_gkt967_nar-00611-y-2013-File009.xlsx-S11-Unnamed_6
Caption: Supplementary Data
Genes (110): ACTA1, ADRB2, AFF3, AGTR1, AMPD3, ARID1B, BCAR3, BCL2, BID, CCND1, CDH3, CDON, CEP68, CILP, CLDN1, CMPK2, CREB5, DACH1, DDAH1, DIO2, DKK2, DMD, EEF2K, EFNB2, EIF5, ELMOD1, ESR1, F3, FA2H, FIBIN, FOS, FOXC1, FZD5, GATA6, GLDN, GREM1, GREM2, GRHL3, H3-3B, HLF, HOXB3, ID4, IGFBP5, IL17RD, KDM7A, KLF9, LEPR, MACROD2, MAP4K4, MBNL2, NEBL, NOVA1, NRN1, NUAK1, NUP50, OGN, PAIP2B, PCDH20, PDGFD, PDK3, PDK4, PDZD2, PELI2, PIK3R1, PLPP3, PPARGC1A, PPM1A, PPP2R2C, PRELP, PRLR, PSAPL1, PTP4A1, RAI14, RASGRP1, RBBP6, RBM25, RBMS3, RGS20, RHOB, RHOBTB3, RNF128, SDC2, SESTD1, SLC26A2, SLC26A9, SLC7A1, SOX5, SOX6, SP8, SSBP2, SSPN, SYNPO2, TACC2, TAFA5, TARDBP, TCF7L1, TFAP2B, TIMP3, TLCD4, TMEM237, TMEM255A, TMEM47, TPX2, UST, VAPA, WNT5A, YOD1, ZNF423, ZNF652, ZNF704
